Source: Rummagene, which extracts columns of genes from supplementary tables. Genes are given as human symbols even where the study used another organism, and not in the table's order.

Genes (17): FSHR, STAR, ENO1, GADD45A, HSD3B1, ENTPD7, CYP19A1, ENO2, DDIT3, CTSS, FBXO31, HSD3B2, CYP11A1, ISG15, PDE2A, GAPDH, IFI6
Column: AD-15-2-804-s.pdf-0-Gene

Paper: PMC10917549
